Paper: PMC13663458
Gene lists read by software from the paper's tables and supplementary files (Rummagene). Names were converted to human gene symbols, whatever the organism studied; row order is not kept.

Column: v1.xml-Table_A2-Primary_Antibody
Genes (7): CYP11A1, CYP19A1, CYP7A1, GAPDH, HSD3B1, NR1H4, SCARB1
